Paper: PMC12342936
Source: Rummagene, which extracts columns of genes from supplementary tables. Genes are given as human symbols even where the study used another organism, and not in the table's order.

Column: v2.xml-Table_1-Centers
Genes (7): C2, C3, C4A, C5, C6, C7, RGN
